Paper: PMC13700829
Source: Rummagene, which extracts columns of genes from supplementary tables. Genes are given as human symbols even where the study used another organism, and not in the table's order.

Column: v1.xml-Table_1-Target_Genes_Pathways
Genes (5): ATP13A1, BRAF, NOL10, PITRM1, TADA2A
